Paper: PMC10035283
Source: Rummagene, which extracts columns of genes from supplementary tables. Genes are given as human symbols even where the study used another organism, and not in the table's order.

Column: 12935_2023_Article_2888.nxml--mRNA
Caption: mRNAs were chosen from the overlapping gene list for further analysis (Tables 2 and **3**)  The top 20 down-regulated mRNAs in 37 immune-related target downregulated genesFCN2NTF3IGF2ESR1LIFRTNFRSF17NR4A1SOCS3TNFSF11IL1RAPTNFRSF11BTHBS1NR4A2IL1BPLXNA4IL10FGFR2ADRB1TEKEDNRB
Genes (20): ADRB1 EDNRB ESR1 FCN2 FGFR2 IGF2 IL10 IL1B IL1RAP LIFR NR4A1 NR4A2 NTF3 PLXNA4 SOCS3 TEK THBS1 TNFRSF11B TNFRSF17 TNFSF11
